Paper: PMC13440701
Gene lists read by software from the paper's tables and supplementary files (Rummagene). Names were converted to human gene symbols, whatever the organism studied; row order is not kept.

Column: HON-44-e70228-s001.xlsx-Table_S7-Unnamed_323
Genes (6): HSBP1, MAPKAPK2, MRPL3, PLEKHO1, VASP, ZNF581
